Paper: PMC3430239
Source: Rummagene, which extracts columns of genes from supplementary tables. Genes are given as human symbols even where the study used another organism, and not in the table's order.

Column: ijms-13-08364.nxml--Gene
Caption: and rs6733301 in DNMT3A; rs2424908, rs2424913 and rs6087990 in DNMT3B; and rs113593938 in DNMT3L. **Table 2**  Chosen single nucleotide polymorphisms (SNPs) from DNA methyltransferase (DNMT)sDNMT1DNMT2DNMT3ADNMT3BDNMT3L
Genes (5): DNMT1, DNMT3A, DNMT3B, DNMT3L, TRDMT1
